Paper: PMC10701685
Gene lists read by software from the paper's tables and supplementary files (Rummagene). Names were converted to human gene symbols, whatever the organism studied; row order is not kept.

Column: Table2.XLSX-TTC30Awt-T_Gene_names
Caption: Click here for additional data file
Genes (102): ABCD1 ACO1 ADAR ALG1 ANXA7 ARL2 ATG3 ATP13A1 ATP5MK ATXN2 B4GAT1 BDP1 BLVRB CCDC22 CDC27 CLN6 CMTR1 CNNM3 CNOT3 CTH DENR DNAJC1 DNAJC11 EEA1 ENPP1 ERP29 FUBP3 GEMIN4 GFM1 GINS4 GMPPB GNPAT GRSF1 GRWD1 HEATR3 HNRNPLL HS2ST1 IFT172 IFT22 IFT46 IFT52 IFT56 IFT57 IFT70A IFT74 IFT80 IFT81 IFT88 JPT1 KATNA1 LAS1L LEKR1 MPO MRFAP1 MRPL20 MRPL28 MRPS14 NAT14 NCBP1 NDUFB11 NF1 NHERF2 NIFK NIT2 NLE1 NNT NT5DC1 NXN OCIAD1 PAWR PDXDC1 PDXP PEX11B PIP4P1 PPIL4 PPP1R8 QRICH1 RAB21 RAP1GDS1 RNPS1 RRAGC SBDS SCAMP2 SLC25A22 SLC27A4 SLC35F6 SNRNP40 SNU13 SNX2 SPNS1 SRPRA STXBP3 SV2A TIGAR TMED2 TMEM165 VAMP7 VPS11 WBP11 WDR33 XPNPEP1 YME1L1

Column: Table2.XLSX-TTC30Awt_vs_A375V-T_Gene_names
Caption: Click here for additional data file
Genes (32): ABCD1 ACO1 ADAR ATG3 ATP5MK ATXN2 CCDC22 CDC27 CTH DENR ERP29 GINS4 GRWD1 HEATR3 HNRNPLL IFT57 MRPS14 NDUFB11 NIFK NIT2 PAWR PDXDC1 PDXP PPP1R8 RAB21 RAP1GDS1 RNPS1 RRAGC SLC35F6 SPNS1 TIGAR VPS11

Column: Table2.XLSX-TTC30Bwt-T_Gene_names
Caption: Click here for additional data file
Genes (71): ACO1 ADAR AKR1A1 ATP13A1 BDP1 CMTR1 DNAJC1 EIF2AK2 ENPP1 ERP29 EXOC2 FAM162A FUBP3 GEMIN4 GFM1 GMPPB GRSF1 GRWD1 HS2ST1 IFT172 IFT22 IFT46 IFT52 IFT56 IFT57 IFT74 IFT80 IFT81 IFT88 INTS3 KMT2B LEKR1 LRP1 MACF1 MOB4 NAT14 NELFCD NF1 NFS1 NHERF1 NHERF2 NIT2 NNT NOTCH2 NT5DC1 OCIAD1 OSBP PIP4P1 PIP4P2 PITRM1 PLCG1 POLA2 PPIL4 PSMG1 RAB21 RNPS1 SBDS SCAMP2 SKIC3 SLC12A2 SMU1 SNRNP40 SNW1 SNX2 THEM6 TMED2 TRAPPC3 UQCR10 UTRN VAMP7 XPNPEP1

Column: Table2.XLSX-TTC30Bwt_vs_A375V-T_Gene_names
Caption: Click here for additional data file
Genes (20): ACO1 ADAR AKR1A1 EIF2AK2 FAM162A GEMIN4 GFM1 GRSF1 INTS3 NFS1 NHERF1 NIT2 NT5DC1 OSBP PITRM1 RNPS1 SBDS SKIC3 SMU1 SNRNP40

Column: Table2.XLSX-TTC30A_endogenous-T_Gene_names
Caption: Click here for additional data file
Genes (24): AMOT CTBP1 IFT172 IFT20 IFT22 IFT27 IFT38 IFT46 IFT52 IFT54 IFT56 IFT57 IFT70A IFT74 IFT80 IFT81 IFT88 LIAT1 MCM5 MCM7 NUDT19 OSBPL8 PRKACA SRRM2

Column: Table2.XLSX-TTC30B_endogenous-T_Gene_names
Caption: Click here for additional data file
Genes (62): ARPC1B ATAD3B CLPX CTSD CWC27 DGCR8 EIF4E2 ERAL1 GALK1 GMDS IDH1 IFT172 IFT20 IFT22 IFT25 IFT27 IFT38 IFT46 IFT52 IFT54 IFT56 IFT57 IFT70A IFT74 IFT80 IFT81 IFT88 KPNA3 LGALS3 MCM5 MCM7 MRPS9 MRTO4 NDFIP1 NME1 NTMT1 NUDT19 OSBPL8 PES1 PFDN2 PHAX PHB2 RADX RAE1 RNH1 RTN4 SBF1 SCLT1 SEC63 SNRPC TMPO TMX1 TRMT112 TXNDC16 UBA2 UGGT1 VPS33A WDR12 WDR36 XIAP ZC3H14 ZFR

Column: fmolb-10-1268722.nxml--A
Caption: Gold Standard proteins showed significantly reduced protein abundance in mutant TTC30A and TTC30B, respectively (**Table 1**)  Decreased TTC30A protein interactions due to A375V mutation. An affinity purification was performed with HEK293T cells transiently transfected with either Strep/FLAG-tagged TTC30A wt or Strep/FLAG-tagged TTC30A A375V. The protein names of identified interactors with ciliary relevance (Syscilia) and their ratio (TTC30Awt/TTC30A A375V) after comparative analysis are listed according to their -log2 median p-values of six biological replicates. All proteins shown were defined as interactors when compared to control and significantly decreased in TTC30A A375V when compared to TTC30A wt (significance A < 0.05, permutation-based FDR <0.05)15.9578AKR1A1SMAPFAM162ANT5DC1INTS3SLC9A3R1NFS1TTC37SNRNP40OSBPRNPS1EIF2AK2GEMIN4GFM1
Genes (19): ABCD1 ATP5MK ATXN2 CCDC22 CDC27 GRWD1 HEATR3 HNRNPLL IFT57 MRPS14 NDUFB11 PAWR PDXDC1 PPP1R8 RAB21 RNPS1 SLC35F6 SPNS1 VPS11

Column: fmolb-10-1268722.nxml--Unnamed_3
Genes (13): AKR1A1 EIF2AK2 FAM162A GEMIN4 GFM1 INTS3 NFS1 NHERF1 NT5DC1 OSBP RNPS1 SKIC3 SNRNP40
